Paper: PMC11445535 (part 2 of 4)
Gene lists read by software from the paper's tables and supplementary files (Rummagene). Names were converted to human gene symbols, whatever the organism studied; row order is not kept.

Column: 41467_2024_52888_MOESM5_ESM.xlsx-Supplementary_table_3-Unnamed_3
Genes (1867): ABCA1, ABCA13, ABCA5, ABCA8, ABCB8, ABCB9, ABCC3, ABCD2, ABHD15, ABHD17C, ABHD3, ABRACL, ACAA2, ACACB, ACADL, ACADS, ACAP1, ACCS, ACOT11, ACOT9, ACOX2, ACP6, ACSL1, ACSL3, ACSL5, ACSS3, ACTL10, ACTN1, ACTN4, ADA2, ADAM12, ADAM19, ADAM32, ADAM33, ADAMTS1, ADAMTS2, ADAMTSL4, ADARB1, ADCY3, ADGRE2, ADGRL2, ADM, ADORA1, ADPGK, ADPRH, ADSS1, AEBP1, AFP, AGA, AGBL2, AGTRAP, AHNAK, AHNAK2, AHR, AIFM2, AJUBA, AK4, AKAP12, AKR7A3, ALDH1L1, ALDH7A1, ALG1, ALG6, ALOX5, ALOX5AP, ALPK1, ALPK3, ALS2CL, ALX3, AMIGO2, AMPD3, ANG, ANGPT1, ANGPTL6, ANKDD1A, ANKMY2, ANKRD29, ANKRD35, ANKRD42, ANKRD45, ANKRD53, ANKRD65, ANO7, ANTXR2, ANXA1, ANXA2, ANXA2R, ANXA4, ANXA5, AOPEP, AOX1, AP1S2, AP2A1, AP3S1, APCDD1L, APOBEC3C, APOBEC3F, APOBEC3G, APOBR, APOL1, APOL6, AQP4, AQP5, AQP9, ARAP2, ARAP3, ARB2A, ARC, ARG2, ARHGAP18, ARHGAP26, ARHGAP29, ARHGAP30, ARHGAP6, ARHGEF19, ARHGEF28, ARHGEF5, ARL4A, ARL4C, ARL9, ARMC10, ARMC2, ARMC9, ARPC1B, ARRDC4, ARSD, ARSF, ARSI, ARSJ, ARSL, ARX, ASL, ASPN, ASS1, ATAD3C, ATF5, ATG4C, ATG7, ATG9B, ATL3, ATP10D, ATP13A3, ATP1A1, ATP2B1, ATP6AP2, B3GALNT1, B3GNT5, B3GNT7, B3GNT9, B4GALT1, BACE2, BATF3, BAX, BBOF1, BBS4, BBS5, BCAP29, BCAR3, BCAT1, BCL2A1, BCL2L12, BCL3, BDH1, BEAN1, BEST4, BET1, BET1L, BHLHE40, BHLHE41, BHMT2, BIRC3, BLM, BLVRB, BMAL1, BMAL2, BMPER, BST2, BTBD19, BTN2A2, BTN3A2, C10orf105, C19orf12, C1GALT1, C1GALT1C1, C1QTNF1, C1R, C1RL, C1S, C1orf87, C2CD2, C5, C5AR1, C5orf15, C5orf63, C6orf118, C6orf141, C7orf57, C8orf34, C8orf48, CA2, CA3, CA5B, CABCOCO1, CABP4, CABYR, CACNA2D4, CADM1, CADPS2, CALHM2, CALU, CAMK2D, CAPG, CAPRIN2, CAPS, CARD16, CARD19, CARMIL1, CASP1, CASP3, CASP4, CASP6, CASP8, CAST, CATSPERG, CAV2, CAVIN1, CBFA2T2, CBLN3, CBR1, CC2D1B, CCDC102A, CCDC122, CCDC125, CCDC146, CCDC191, CCDC24, CCDC28A, CCDC30, CCDC40, CCDC74B, CCDC8, CCDC89, CCDC9, CCL2, CCL20, CCL27, CCN1, CCNA1, CCNO, CCNP, CCR5, CCZ1, CD109, CD151, CD163, CD164, CD274, CD2AP, CD300C, CD302, CD58, CD59, CD63, CD72, CDC42EP3, CDCP1, CDH23, CDH4, CDH6, CDKN1A, CDO1, CDRT4, CDS1, CEBPB, CEBPD, CEMIP2, CEP104, CEP112, CEP15, CEP19, CEP89, CETN2, CFAP119, CFAP184, CFAP221, CFAP251, CFAP300, CFAP43, CFAP52, CFAP53, CFAP54, CFAP61, CFAP69, CFAP77, CFAP90, CFAP91, CFAP96, CFH, CFI, CFLAR, CGAS, CGNL1, CHAC1, CHAF1B, CHI3L1, CHI3L2, CHL1, CHM, CHN2, CHPF2, CHPT1, CHRDL2, CHRM3, CHST2, CHST6, CHST7, CHSY1, CIDEB, CIITA, CIMAP3, CIMIP2C, CIMIP5, CISH, CITED2, CKMT2, CLBA1, CLCF1, CLCN2, CLDN1, CLDN10, CLDN12, CLDN23, CLEC12A, CLEC18A, CLEC18B, CLEC18C, CLEC2B, CLEC5A, CLEC7A, CLIC1, CLIC6, CLIP1, CLU, CLUL1, CMIP, CMYA5, CNGA3, CNMD, CNPY1, CNPY4, CNR1, CNTNAP3, CNTNAP3B, COBL, COL13A1, COL16A1, COL21A1, COL22A1, COL4A6, COL5A2, COL8A1, COL8A2, COL9A2, COL9A3, COLEC12, COPZ2, COQ10B, COQ8B, COTL1, COX19, COXFA4L3, CP, CPD, CPEB2, CPNE4, CPNE8, CPPED1, CPQ, CPVL, CPXM2, CPZ, CRB2, CREG1, CRISPLD2, CROT, CRYZ, CSF1, CSRP1, CSTA, CTBS, CTDSPL, CTF1, CTHRC1, CTNNA1, CTSB, CTSC, CTSD, CTSK, CTSL, CTSS, CTSZ, CUL7, CXADR, CXCL10, CXCL14, CXCL16, CXCR4, CYB561, CYB5D1, CYB5R1, CYB5R2, CYBRD1, CYCS, CYLD, CYP11A1, CYP27A1, CYP4F11, CYP4V2, CYSTM1, CYTH4, CYTIP, DACT1, DAGLB, DBNDD1, DBX2, DCBLD1, DCBLD2, DCN, DCTD, DDB2, DDIT4L, DDX60L, DEDD2, DENND2A, DENND2B, DENND2D, DENND3, DEPP1, DERL3, DES, DHRS3, DHX58, DIRAS3, DKK3, DLC1, DMC1, DMD, DMPK, DMRTA2, DNAAF11, DNAAF19, DNAAF3, DNAAF4, DNAAF5, DNAH11, DNAH9, DNAI3, DNAI4, DNAI7, DNAJA4, DNAJB1, DNAJC22, DNAJC25, DNAL1, DNALI1, DNASE1L1, DNHD1, DNMT3A, DOCK2, DOCK7, DOK1, DOK3, DOK5, DOK7, DPF3, DPH3, DPP4, DPY19L1, DPYD, DRAM1, DRC1, DRC11, DRC2, DRC4, DRC7, DRC9, DSE, DTNA, DUSP1, DUSP23, DUSP3, DUSP4, DUSP5, DUSP6, DYDC2, DYNLT3, DYNLT4, DYNLT5, DYRK3, DZANK1, DZIP1L, ECE1, ECHDC2, ECHDC3, ECM2, ECRG4, EDEM2, EDEM3, EEF1AKMT1, EFCAB12, EFEMP1, EFEMP2, EFHC1, EFHC2, EFNB2, EHD2, EID3, ELAPOR1, ELF4, ELK3, ELL3, ELOVL2, EMB, EMID1, EMILIN2, EMILIN3, EML2, EMP1, EMP2, EMP3, EMX2, EN1, ENO4, ENTPD5, ENTREP2, EOGT, EOLA1, EPB41L4A, EPCIP, EPDR1, EPHA1, EPHA2, EPHA4, EPHB4, EPHX2, EPS8L2, ERAP1, ERAP2, ERBB2, ERICH3, ERMAP, ERRFI1, ERVK3-1, ESPNL, ESYT1, ETHE1, ETV4, ETV7, EVA1A, EVA1C, EVC, EVC2, EYA2, EYA4, F3, F8, FABP5, FABP7, FAHD2B, FAM110C, FAM114A1, FAM181A, FAM187A, FAM20C, FAM221A, FAM241B, FAM47E-STBD1, FAM50B, FAM76A, FAM78B, FAM86B1, FANK1, FAP, FAR2, FAS, FBF1, FBLIM1, FBLN1, FBLN2, FBLN5, FBLN7, FBP1, FBXL7, FBXO17, FBXO27, FBXO32, FBXO4, FBXO6, FCGBP, FCGR2A, FCGR2B, FCGR2C, FCHSD1, FEM1C, FES, FGF1, FGFR1, FGFRL1, FGL2, FGR, FHAD1, FHL2, FICD, FKBP11, FKBP1B, FKBP5, FKBP9, FKRP, FLNC, FMNL1, FN1, FNDC3B, FNDC4, FOXG1, FOXJ1, FOXO1, FPGT, FPR1, FREM1, FREM2, FSTL1, FSTL3, FUCA1, FUCA2, FURIN, FUT8, FYCO1, FZD1, FZD5, FZD6, FZD7, FZD8, G0S2, G6PD, GAB3, GABRA2, GADD45A, GADD45B, GALC, GALM, GALNT11, GALNT12, GALNT2, GALNT3, GALNT4, GALNT5, GALNT6, GAS7, GASK1B, GATA4, GATM, GBGT1, GBP1, GBP3, GCA, GCH1, GCHFR, GCK, GCKR, GCLM, GCNT1, GDPD2, GGACT, GGN, GIMAP2, GJA1, GJB2, GK, GLB1, GLB1L, GLI2, GLI3, GLIPR1, GLIPR1L2, GLMP, GLRX, GLRX2, GLT8D1, GMPPB, GNA12, GNA15, GNG12, GNG7, GOLGA8N, GOLT1A, GON7, GPC5, GPD1, GPI, GPNMB, GPR3, GPR84, GPRASP1, GPRASP3, GPX8, GRAMD2A, GRB10, GRIK1, GRWD1, GSAP, GSDMD, GSDME, GSS, GSTK1, GSTM1, GSTM5, GSX2, GUSB, GXYLT2, GYG2, GYPC, GYS1, H2AJ, H6PD, HAPLN4, HCCS, HCLS1, HDAC1, HDAC7, HDDC3, HDHD3, HEBP1, HEBP2, HENMT1, HERC5, HES1, HEXB, HFE, HGD, HGSNAT, HHAT, HHIPL1, HIVEP3, HK3, HLA-E, HLCS, HMGCL, HMSD, HOMER2, HOXB2, HOXB3, HOXB4, HOXB7, HOXC10, HPD, HPS1, HPX, HRH1, HS3ST3B1, HS6ST1, HSBP1L1, HSD11B1, HSD3B7, HSPA1B, HSPA5, HSPA6, HSPB1, HSPB6, HSPB7, HTATIP2, HVCN1, HYCC1, HYLS1, ICAM1, ICMT, ICOSLG, IER5, IFI30, IFIH1, IFITM3, IFNGR2, IFT122, IFT22, IFT54, IFT56, IFT57, IFT80, IGFBP2, IGFBP3, IGFBP6, IKBIP, IL13RA1, IL13RA2, IL15, IL17RB, IL17RC, IL1R1, IL1RAP, IL20RA, IL4I1, IL4R, IL6R, IL7, IMPA2, IMPACT, INAFM1, INHBB, INPP4A, INTU, IQCE, IQGAP1, IQSEC1, IRAK2, IRAK4, IRF1, IRF5, ISLR, ITGA2, ITGA3, ITGA5, ITGA7, ITGAM, ITGAX, ITGB1BP1, ITGB4, ITGB5, ITGB7, ITGB8, ITGBL1, ITIH1, ITM2C, ITPKC, ITPR3, ITPRIPL1, ITPRIPL2, JAK3, JHY, JPH1, JPH2, JUN, KANK2, KATNAL2, KCNE4, KCNE5, KCNJ16, KCNMB1, KCNN4, KCTD12, KCTD13, KCTD14, KCTD8, KCTD9, KDELR1, KDELR2, KHNYN, KIAA0040, KIAA1217, KIAA1614, KICS2, KIF16B, KIF26B, KIF9, KIRREL3, KISS1R, KLF4, KLF9, KLHDC8A, KLHDC9, KLHL2, KLHL21, KLHL26, KLHL27, KLHL29, KLHL36, KLHL4, KLHL6, KREMEN1, KRT7, KYNU, L3HYPDH, L3MBTL4, LACC1, LACTB, LACTB2, LAIR1, LAMA2, LAMB1, LAMB3, LAP3, LATS2, LCA5L, LCTL, LDAF1, LDHA, LEF1, LENG9, LEPROT, LFNG, LGALS1, LGALS3, LGALS3BP, LGALS8, LGI1, LGI4, LHFPL2, LHFPL6, LIF, LILRA6, LILRB1, LILRB3, LIMK2, LITAF, LLGL2, LMLN, LMO2, LONRF2, LOX, LOXL1, LOXL3, LOXL4, LPAR1, LPAR6, LPCAT2, LPIN3, LPP, LRAT, LRMDA, LRP1, LRPAP1, LRRC25, LRRC34, LRRC37A3, LRRC43, LRRC61, LRRC75A, LRRFIP1, LRRK1, LTBP1, LTBP2, LTBR, LUM, LURAP1L, LY75, LYN, LYPD6, LYSMD4, LZTS1, MAB21L1, MACF1, MAF, MAFK, MAGT1, MALL, MALSU1, MAN1A1, MAN1C1, MAN2A1, MAOB, MAP1LC3A, MAP1LC3C, MAP2K3, MAP3K19, MAP3K20, MAP3K6, MAP3K7CL, MAP3K8, MAPK13, MAPK4, MARVELD1, MAST4, MATCAP2, MATN4, MBOAT1, MBOAT7, MCC, MCFD2, MCL1, MCUB, MDFIC, MDH1B, MDK, ME1, MEAK7, MED10, MED8, MEDAG, MEGF10, MEGF8, MEI1, MEIS1, MELTF, MEOX2, METRNL, MFAP4, MFSD1, MFSD8, MGARP, MGAT1, MGST1, MICA, MICALL2, MICOS10-NBL1, MID1, MID2, MINDY2, MINDY4, MIOS, MKNK1, MKNK2, MLC1, MLF1, MLH3, MLKL, MMAA, MMP14, MMP19, MNMIP1, MOB3C, MOK, MORC4, MORN1, MORN3, MOXD1, MPV17L, MPZL2, MR1, MRC2, MRGBP, MRI1, MROH1, MSL3B, MSN, MSR1, MSRB3, MT1A, MT1E, MT1F, MT1H, MT1M, MT2A, MTFP1, MTHFS, MTTP, MUC12, MX1, MXRA5, MXRA7, MXRA8, MYADM, MYCBP, MYCBPAP, MYD88, MYH9, MYL12A, MYL9, MYO15A, MYO1C, MYO1E, MYO1G, MYO5C, MYO7A, MYOF, MYOZ3, MZF1, NAAA, NAALAD2, NAALADL1, NACC2, NAMPT, NBPF14, NCEH1, NCF2, NCOR2, NDRG1, NEK11, NEK6, NEK8, NEK9, NELL2, NEURL3, NFAM1, NFE2L1, NFE2L3, NFKBIZ, NGFR, NHSL3, NIBAN1, NIPAL2, NIPSNAP3A, NIPSNAP3B, NKX2-5, NLRC5, NME5, NME9, NMI, NMNAT1, NMNAT3, NMRAL1, NMRK1, NNAT, NNMT, NOD1, NOL3, NPAS2, NPC2, NPEPL1, NPHP1, NPL, NPNT, NQO1, NR2E1, NRN1, NSUN5, NSUN7, NT5E, NTAN1, NTNG1, NUAK2, NUCB1, NUDT16, NUDT19, NWD1, OCIAD2, ODF2L, OGDH, OPA3, OPLAH, OPN3, OSBPL10, OSBPL1A, OSBPL3, OSBPL9, OSCAR, OSCP1, OSM, OSMR, OSTF1, OSTM1, OTP, OTX1, OXTR, P2RY1, P2RY6, P3H2, P4HA2, P4HB, PABPC1L, PACSIN3, PADI2, PALLD, PAM, PAMR1, PANK2, PARP12, PARP14, PARP9, PARVB, PASK, PAWR, PAX8, PCBD1, PCED1B, PCOLCE2, PCSK1, PCSK5, PDCD1LG2, PDE1C, PDE6B, PDE7B, PDGFA, PDGFD, PDIA4, PDK3, PDLIM1, PDLIM3, PDLIM4, PDPN, PDZD2, PDZK1IP1, PER1, PERP, PGAP2, PGCKA1, PGK1, PGM2, PHETA2, PHF11, PHKA1, PHKA2, PHLDA3, PHTF1, PHYKPL, PICK1, PIERCE1, PIGB, PIGT, PIGV, PIH1D2, PIK3CD, PIK3R5, PIM2, PINLYP, PIPOX, PIR, PIWIL4, PKD1L2, PKD2, PLA2G2A, PLA2G5, PLA2R1, PLAAT3, PLAAT5, PLAGL1, PLAU, PLAUR, PLBD1, PLD1, PLD3, PLEK2, PLEKHA4, PLEKHA7, PLEKHF1, PLEKHF2, PLEKHG1, PLIN2, PLIN3, PLK2, PLK3, PLOD2, PLP2, PLPPR4, PLS3, PLSCR1, PLTP, PLXDC2, PMP22, PNKP, PNPLA4, PNPLA7, PODNL1, POFUT2, POGLUT3, POLR1D, POLR2L, POP4, POPDC3, POSTN, POU2AF3, POU3F1, PPARG, PPARGC1A, PPCS, PPFIBP1, PPIC, PPIL6, PPL, PPM1J, PPM1M, PPP1R15A, PPP1R1C, PPP1R36, PPP1R3B, PPP1R3D, PPP1R3G, PRDM1, PRDM5, PRDX1, PRDX6, PRELID2, PRELID3B, PREX1, PRICKLE3, PRKCD, PRPS2, PRR29, PSD4, PSEN2, PSENEN, PSRC1, PSTPIP2, PTGER4, PTGES, PTGFRN, PTGR1, PTGS1, PTHLH, PTK2B, PTP4A2, PTPDC1, PTPN12, PTPN14, PTPN18, PTPN3, PTPN7, PTPN9, PTPRF, PTPRH, PTX3, PVR, PXDC1, PYGL, PYROXD2, QNG1, QPCT, QPCTL, RAB11FIP5, RAB20, RAB27A, RAB29, RAB32, RAB33B, RAB34, RAB36, RAB38, RAB3D, RAB42, RAB43, RAC2, RADIL, RALB, RALBP1, RAP2B, RAP2C, RARRES2, RASSF10, RASSF5, RASSF7, RASSF8, RBAK, RBKS, RBM47, RBMS1, RBP1, RBPMS, RBPMS2, RCAN1, RCAN3, RDH10, RDH13, RDH5, RDM1, RELB, REXO2, RFFL, RFTN1, RFX2, RGN, RGS1, RGS14, RGS20, RGS22, RGS6, RHBDF1, RHBDF2, RHBDL2, RHOD, RHOJ, RHPN2, RIBC1, RIC8A, RILP, RILPL2, RIN1, RINL, RIOX1, RIOX2, RIPK1, RIPK3, RIPOR3, RMDN2, RNASE4, RNASEL, RND3, RNF128, RNF135, RNF14, RNF144B, RNF149, RNF175, RNF213, RNF216, RNFT1, RNLS, ROPN1L, RPGR, RPL39L, RPP25, RRAD, RRAS, RRBP1, RREB1, RSPH14, RSPH4A, RSPH9, RSRP1, RTCA, RTL5, RUBCNL, RUFY1, RUNX1, RUNX2, RUSC1, RYR3, S100A10, S100A11, S100A13, S100A4, S100B, SALL4, SAMD9, SAMD9L, SARDH, SAT1, SBNO2, SBSPON, SCIMP, SCIN, SCML1, SCN4B, SCN9A, SCPEP1, SCRN1, SDC2, SDC4, SDK1, SDK2, SEC14L2, SEC14L6, SEC16B, SEC24D, SEC61G, SECTM1, SEL1L3, SELENOM, SELENOV, SEMA3A, SEMA3E, SEMA4F, SEMA6D, SEPHS2, SERHL2, SERPINA1, SERPINA3, SERPINB1, SERPINB6, SERPINB8, SERPINB9, SERPINE1, SERPING1, SERTAD1, SERTAD3, SFRP4, SGK1, SGMS2, SH2D2A, SH2D4A, SH3BGR, SH3BP2, SH3BP5, SH3TC1, SHC1, SHFL, SHISA6, SHMT1, SHOX2, SHROOM1, SHROOM3, SIAE, SIGLEC10, SIGLEC14, SIGLEC7, SIGLEC9, SIMC1, SIPA1L1, SIPA1L2, SIRT3, SIX5, SKAP2, SLA, SLAMF8, SLAMF9, SLC10A3, SLC10A4, SLC11A1, SLC12A7, SLC12A8, SLC13A3, SLC13A5, SLC16A10, SLC16A11, SLC16A3, SLC16A4, SLC17A9, SLC1A3, SLC1A5, SLC20A1, SLC22A15, SLC22A23, SLC22A5, SLC25A14, SLC25A19, SLC25A20, SLC25A24, SLC25A30, SLC25A43, SLC26A2, SLC27A1, SLC27A3, SLC2A1, SLC2A10, SLC2A3, SLC2A4RG, SLC2A5, SLC2A9, SLC30A7, SLC35A2, SLC35F5, SLC35G2, SLC37A2, SLC38A6, SLC39A12, SLC39A14, SLC39A8, SLC43A3, SLC44A3, SLC47A1, SLC47A2, SLC49A3, SLC4A3, SLC51A, SLC66A3, SLC6A11, SLC6A6, SLC6A9, SLC7A7, SLC8B1, SLC9A1, SLC9A8, SLFN12, SMAGP, SMARCA2, SMIM10, SMKR1, SMO, SMOC2, SMPDL3A, SMS, SMYD2, SNAI1, SNED1, SNTA1, SNTB2, SNX10, SNX24, SNX9, SOAT1, SOCS1, SOCS2, SOCS3, SOD2, SOD3, SORCS2, SP100, SP140L, SP5, SP8, SPA17, SPAG1, SPAG4, SPATA13, SPATA17, SPATA20, SPATA6, SPATS2L, SPEF1, SPEF2, SPMIP4, SPMIP6, SPOCD1, SPP1, SPPL2A, SPRY1, SPRY2, SPRY4, SQOR, SQSTM1, SRGN, SRPX2, SRXN1, SSBP2, SSC4D, SSH3, SSR3, ST3GAL1, ST6GALNAC2, ST8SIA4, ST8SIA5, STAC, STAC2, STARD13, STARD5, STAT2, STAT5A, STAT6, STEAP1, STEAP1B, STEAP3, STIMATE, STK17A, STK32B, STOM, STPG1, STX3, STXBP3, SULT1A1, SUMF1, SUN1, SVIL, SWAP70, SYNC, SYNJ2, SYNM, SYNPO, SYPL1, SYTL2, TAF12, TAF13, TAFA3, TAGLN, TAGLN2, TANK, TASP1, TBC1D1, TBC1D2B, TBX15, TC2N, TCEA3, TCEAL6, TCF7, TCIRG1, TCTA, TCTN2, TDO2, TEAD3, TEKT1, TENM1, TENM3, TENT5A, TENT5B, TEP1, TEX26, TFB1M, TFCP2L1, TFPI2, TFR2, TFRC, TGFB3, TGFBI, TGFBR2, TGM2, THBD, THBS1, THBS2, THEMIS2, THNSL2, TICAM2, TIFA, TIMP1, TIPARP, TLCD1, TLN2, TLR2, TM2D1, TMBIM1, TMCO4, TMED4, TMED7, TMED9, TMEM106A, TMEM107, TMEM140, TMEM143, TMEM150C, TMEM158, TMEM176A, TMEM176B, TMEM185B, TMEM200B, TMEM217, TMEM220, TMEM221, TMEM229A, TMEM234, TMEM248, TMEM35B, TMEM38A, TMEM47, TMEM51, TMEM61, TMEM67, TMEM87B, TMIE, TMSB4X, TMT1B, TMTC1, TMTC2, TMTC3, TNFAIP2, TNFAIP3, TNFAIP6, TNFAIP8, TNFRSF10D, TNFRSF11B, TNFRSF12A, TNFRSF14, TNFRSF19, TNFRSF1A, TNFRSF1B, TNFSF13, TNFSF14, TOB1, TOM1L1, TPP1, TPPP3, TPRG1, TPST1, TRADD, TRAF1, TRAF3, TRAF5, TRANK1, TREM1, TRIM22, TRIM29, TRIM38, TRIM5, TRIM56, TRIM6, TRIO, TRIP10, TRIP4, TRIP6, TRMT9B, TRPM2, TRPM3, TRPM4, TSC22D3, TSHZ2, TSPAN2, TSPAN4, TSPAN9, TSPYL5, TSTD1, TTC12, TTC23L, TTC38, TTC39A, TTC7A, TTC8, TTYH3, TUBA1C, TUBB6, TUFT1, TVP23C, TWSG1, TXLNA, TXLNB, TXNDC15, TXNDC5, UBE2Z, UBXN10, UBXN11, UGCG, UGP2, ULBP2, ULBP3, ULK2, ULK4, UMAD1, UNC45A, UNC5C, UNC93B1, UPP1, USP4, USP53, VAMP3, VAMP5, VASN, VASP, VAV3, VENTX, VILL, VIM, VMP1, VNN2, VRK2, VRK3, VWA3B, WDR1, WDR38, WDR91, WFDC2, WHRN, WIPF3, WIPI1, WNK4, WTIP, WWTR1, XAF1, XKR8, YAP1, YDJC, YIPF1, YKT6, ZBTB7B, ZC2HC1C, ZC3H12A, ZC3H12D, ZCCHC12, ZDHHC1, ZDHHC12, ZDHHC23, ZFAND2A, ZFAND4, ZFP28, ZFP36, ZIC2, ZMYND12, ZNF12, ZNF155, ZNF160, ZNF17, ZNF180, ZNF211, ZNF217, ZNF224, ZNF226, ZNF264, ZNF28, ZNF324, ZNF324B, ZNF334, ZNF347, ZNF385D, ZNF432, ZNF468, ZNF473, ZNF497, ZNF518B, ZNF521, ZNF525, ZNF547, ZNF576, ZNF584, ZNF600, ZNF611, ZNF615, ZNF665, ZNF761, ZNF776, ZNF784, ZNF805, ZNF808, ZNF816, ZNF83, ZNRF2, ZSCAN5A
